Paper: PMC10884049
Gene lists read by software from the paper's tables and supplementary files (Rummagene). Names were converted to human gene symbols, whatever the organism studied; row order is not kept.

Column: 345_2024_4787_MOESM1_ESM.docx-2-Table_S3_Relationship_between_LRG1_and_immune-_and_oncology_related_proteins_in_blood_sampled_at_different_time_points_during_treatment_Ranked_by_p-value_1
Genes (21): CX3CL1 CCL4 CD274 LAMP3 KIR3DL1 CD27 HGF ANGPT2 IL6 TNFSF10 CD4 NCR1 CSF1 TEK TNFRSF9 ICOSLG PGF IL2 VEGFA CCL23 CD83

Column: 345_2024_4787_MOESM1_ESM.docx-3-Table_S4_Fold_change_differences_in_analytes_at_baseline_ADT_stratified_by_LRG1_levels_high_versus_low_1
Genes (20): TNF TNFSF10 CXCL5 CXCL9 CD274 CD5 CSF1 CCL23 CCL7 IL18 MMP7 IL6 CD83 LAMP3 CCL2 TNFRSF9 ANGPT2 CCL3 ADA CD4

Column: 345_2024_4787_MOESM1_ESM.docx-4-Table_S5_Fold_change_differences_in_analytes_at_baseline_stratified_by_metastasis_status_at_follow-up_Ranked_by_p-value_1
Genes (10): CXCL5 GZMA CCL2 IL12RB1 ADA IL15 CXCL12 TNFSF12 LAMP3 CCL3
